Gene lists read by software from the paper's tables and supplementary files (Rummagene). Names were converted to human gene symbols, whatever the organism studied; row order is not kept.

Genes (51): ABCC12 ADCY7 AFF4 AXL BAX BRD7 BRWD1 CCDC9 CHD9 CLIC6 CSRNP2 CYP2A7 CYP2F1 DHH ERG FAIM2 FKRP FTL FTO GYS1 INAFM1 KDELR1 LCK LETMD1 LMBR1L LRRC4B MAMSTR MYBPC2 MYH14 NAALADL2 NHSL3 OPA3 PHC2 PHKB PRPF40B PTOV1 RASIP1 RGS6 RUNX1 SAE1 SHANK1 SLC8A2 SNRNP70 SPOCK1 SPTBN4 STRN4 SULT2B1 SYNC SYNGR4 YARS1 ZC3H4
Column: pgen.1010805.s012.xlsx-S10_Table-Unnamed_8; pgen.1010805.s012.xlsx-S10_Table-Unnamed_9
Caption: genomes were compared to genome sequence data of 918 control dogs of different breeds (**S10 Table**)  Private variants in WGS data of two Australian Shepherd Dogs with HG.(XLSX)  Click here for additional data file

Paper: PMC10321630
